Paper: PMC13796333
Gene lists read by software from the paper's tables and supplementary files (Rummagene). Names were converted to human gene symbols, whatever the organism studied; row order is not kept.

Column: Table1.xlsx-Table_S4-Cellular_senescence_genes
Genes (1058): A2M, AAK1, ABCB1, ABCC6, ABI3, ABI3BP, ABL1, ACER2, ACKR1, ACLY, ADCK5, ADCY5, AGO2, AGPAT2, AGR2, AGT, AGTR1, AHR, AIFM1, AKAP4, AKR1B1, AKT1, AKT1S1, AKT3, AKTIP, ALDH2, ALDOA, ALKBH3, ALOX15B, ANAPC1, ANLN, ANXA5, APEX1, APOC3, APOE, APP, APTX, AR, ARF1, ARG2, ARHGAP1, ARID1A, ARID1B, ARID3A, ARID4B, ARPC1B, ARRB1, ASAH1, ASF1A, ASPH, ASXL2, ATF2, ATF3, ATF6, ATF7IP, ATG10, ATG12, ATG16L1, ATG4D, ATG5, ATG7, ATM, ATP5PO, ATP6V0A2, ATP6V0C, ATR, ATRAID, ATRX, ATXN10, AURKA, AURKB, AXL, BAG3, BAK1, BAP1, BAX, BAZ1A, BCL11B, BCL2, BCL2L1, BCL2L2, BCL3, BCL6, BCLAF1, BDNF, BECN1, BHLHE40, BIN1, BIRC5, BLK, BLM, BLVRA, BMAL1, BMI1, BMP4, BMPR2, BMS1, BNIP3L, BRAF, BRCA1, BRCA2, BRD4, BRD7, BRIP1, BSCL2, BTG1, BTG2, BTG3, BUB1, BUB1B, BUB3, C1QA, CACNA1A, CALR, CAPNS1, CARF, CARM1, CASP2, CAT, CAV1, CAVIN1, CBS, CBX5, CBX7, CBX8, CCL2, CCN2, CCN6, CCNA2, CCNB1, CCND1, CCND3, CD28, CD34, CD40LG, CD82, CDC25A, CDC42, CDC45, CDC6, CDC7, CDCA2, CDCA4, CDH1, CDK1, CDK18, CDK2, CDK2AP1, CDK4, CDK5, CDK5R1, CDK6, CDK7, CDKN1A, CDKN1B, CDKN1C, CDKN2A, CDKN2AIP, CDKN2B, CEACAM1, CEBPA, CEBPB, CEBPG, CENPA, CETP, CHAF1B, CHD5, CHEK1, CHEK2, CHUK, CIP2A, CISD2, CIT, CKAP2, CKB, CLCA2, CLOCK, CLPP, CLSPN, CLU, CNOT6, CNOT6L, CNR1, COQ7, COX5B, CPEB1, CPT1C, CREB1, CREBBP, CREG1, CRISPLD2, CSNK1A1, CSNK1E, CSNK2A1, CTF1, CTH, CTNNAL1, CTNNB1, CTSB, CTSD, CUL4B, CUX1, CXCL1, CXCR2, CYB5R3, CYBB, CYP26A1, DAO, DBN1, DDAH2, DDB1, DDB2, DDIT3, DDIT4, DEK, DEPTOR, DGAT1, DGCR8, DHCR24, DHRS2, DHX9, DICER1, DIDO1, DIRAS3, DKC1, DLC1, DLL3, DMTF1, DNMT1, DNMT3A, DNMT3B, DOT1L, DPP4, DPY30, DTL, DUSP1, DUSP16, DUSP21, DUSP3, DUSP6, DYRK1A, E2F1, E2F3, E2F7, ECT2, EEF1A1, EEF1E1, EEF2, EFEMP1, EGF, EGFR, EGLN1, EGR1, EGR2, EHF, EHMT2, EID3, EIF2AK2, EIF2AK3, EIF4E, EIF4EBP1, EIF4G2, EIF5A2, ELAVL1, ELN, ELOA, EMD, ENDOG, ENG, ENO1, ENTPD7, EP300, EPAS1, EPHA3, EPHA5, EPOR, EPS8, ERBB2, ERCC1, ERCC2, ERCC3, ERCC4, ERCC5, ERCC6, ERCC8, ERRFI1, ERVW-1, ESPL1, ESR1, ESRRB, ETS1, ETS2, ETV6, EWSR1, EZH2, FANCD2, FAS, FASN, FASTK, FBXO22, FBXO31, FBXO4, FBXO5, FBXW11, FDPS, FEN1, FERMT1, FERMT2, FGF21, FGF23, FGFR1, FGFR2, FGFR3, FIS1, FLT1, FNTB, FOS, FOXA1, FOXD1, FOXM1, FOXO1, FOXO3, FOXO4, FOXP1, FOXP3, FOXQ1, FSCN1, FXN, FXR1, G6PD, GADD45G, GAPDH, GATA4, GCLC, GCLM, GDF11, GDF15, GEMIN2, GGCT, GH1, GHR, GHRH, GHRHR, GJA1, GKN1, GLI1, GMNN, GMPS, GNG11, GNMT, GPC3, GPX1, GPX4, GRB2, GRIK2, GRK4, GRK6, GRN, GRPR, GRSF1, GSK3A, GSK3B, GSR, GSS, GSTA4, GSTP1, GTF2H2, GTSE1, H2AX, HAS1, HAUS4, HBP1, HDAC1, HDAC2, HDAC3, HDAC4, HDAC7, HELLS, HEPACAM, HESX1, HIC1, HIF1A, HIPK2, HIRA, HIVEP1, HJURP, HK3, HMGA1, HMGA2, HMGB1, HMGB2, HMGB3, HMGCR, HNRNPA1, HNRNPA3, HNRNPAB, HNRNPC, HNRNPD, HOPX, HOXA9, HOXB7, HOXC4, HRAS, HS2ST1, HSF1, HSP90AA1, HSP90AB1, HSPA1A, HSPA1B, HSPA2, HSPA5, HSPA8, HSPA9, HSPB1, HSPD1, HTRA1, HTRA2, HTT, HYOU1, ID1, IFI16, IFNB1, IFNG, IGF1, IGF1R, IGF2, IGFBP1, IGFBP2, IGFBP3, IGFBP5, IGFBP7, IKBKB, IKBKG, IL1A, IL1R1, IL1RN, IL2, IL24, IL2RG, IL6, IL7, IL7R, ILF3, ILK, IMMT, INCENP, ING1, ING2, ING5, INPP4B, INS, INSR, IRAK4, IRF1, IRF3, IRF5, IRF7, IRS1, IRS2, ITGB3, ITGB4, ITPK1, ITPKB, ITPR1, ITPR2, ITPR3, ITSN2, JAK2, JPT1, JUN, JUNB, JUND, KAT5, KCNA1, KCNA3, KCNJ12, KDM1A, KDM2B, KDM4A, KDM4C, KDM5B, KDM6B, KDR, KEAP1, KIF11, KIF20A, KIF2C, KIFC1, KL, KLF4, KNDC1, KRT19, KSR2, LAMP2, LATS1, LATS2, LAYN, LBR, LCN2, LEO1, LEP, LEPR, LGALS3, LIMA1, LIMK1, LIN52, LIN54, LIN9, LMNA, LMNB1, LOX, LOXL2, LPAR1, LPAR3, LRP2, LRRK2, LY6D, MAD1L1, MAD2L1, MAEL, MAF, MAGEA2, MAGOHB, MAP2K1, MAP2K2, MAP2K3, MAP2K6, MAP2K7, MAP3K14, MAP3K5, MAP3K6, MAP3K7, MAP4K1, MAPK1, MAPK12, MAPK14, MAPK3, MAPK8, MAPK9, MAPKAPK5, MAPT, MARCHF5, MARCKS, MAST1, MATK, MAVS, MAX, MCAM, MCL1, MCM3AP, MCM7, MCRS1, MCU, MDC1, MDH1, MDK, MDM2, MDP1, ME1, ME2, MECP2, MED1, MED12, MEF2A, MEIS2, MEN1, MEOX1, MET, METTL14, MIF, MINK1, MITF, MKRN1, MLH1, MME, MMP7, MMP9, MNX1, MOB3A, MORC3, MORF4L1, MOS, MRTFA, MRTFB, MSN, MSRA, MST1, MT-CO1, MT1E, MT1G, MTDH, MTHFD2, MTOR, MUC4, MUS81, MVK, MVP, MXD1, MXD4, MXI1, MYBBP1A, MYBL2, MYC, MYCN, MYD88, MYLK, NACC1, NADK, NAMPT, NANOG, NBN, NBR1, NCAPG2, NCAPH2, NCOR1, NCOR2, NDRG1, NDST2, NEDD4, NEK1, NEK2, NEK4, NEK6, NEK9, NF1, NF2, NFE2L1, NFE2L2, NFKB1, NFKB2, NFKBIA, NGF, NGFR, NHEJ1, NINJ1, NIPA2, NLK, NLRX1, NOG, NOLC1, NOTCH1, NOTCH3, NOX1, NOX4, NPM1, NQO1, NR1H2, NR2E1, NR3C1, NRAS, NRF1, NRG1, NRSN2, NSUN2, NTN4, NUAK1, NUAK2, NUDT1, NUDT5, NUTF2, OGG1, OGT, OPA1, ORAI1, ORC1, OTX2, OXTR, P2RY14, P3H1, PAK2, PAK4, PAPPA, PAPSS2, PARK7, PARP1, PATZ1, PAX8, PBRM1, PCGF2, PCK1, PCMT1, PCNA, PDCD10, PDCD11, PDCD4, PDGFB, PDGFRA, PDGFRB, PDIK1L, PDPK1, PDZD2, PEA15, PEBP1, PELP1, PES1, PEX19, PEX5, PGR, PHB1, PHB2, PHGDH, PI4KB, PIK3C2A, PIK3CA, PIK3CB, PIK3R1, PIK3R5, PIM1, PIN1, PINK1, PINX1, PIR, PITX1, PLA2G2A, PLA2R1, PLAU, PLCG2, PLD2, PLK1, PMCH, PML, PMVK, PNPT1, POLA1, POLB, POLD1, POLG, PON1, POT1, POU1F1, POU3F1, POU5F1, PPARA, PPARG, PPARGC1A, PPIB, PPM1B, PPM1D, PPP1CA, PPP1R13B, PPP2R1A, PPP2R5A, PRDX1, PRKAA2, PRKCA, PRKCD, PRKCH, PRKD1, PRKD2, PRKDC, PRKN, PRMT1, PRMT6, PRODH, PROP1, PROX1, PRPF19, PSEN1, PSMA2, PSMA5, PSMB1, PSMB5, PSMD14, PTEN, PTGS2, PTK2, PTK2B, PTPN1, PTPN11, PTPN6, PTTG1, PURB, PYCR1, PYGL, RACGAP1, RACK1, RAD21, RAD23B, RAD51, RAD51C, RAD52, RAE1, RAF1, RAN, RANBP9, RAP1GAP, RAPGEF4, RARB, RASSF1, RASSF4, RASSF5, RB1, RBBP4, RBL1, RBL2, RBM38, RBM39, RBP1, RBP2, RBPJ, RBX1, RCC1, RECK, RECQL4, RELA, RELB, RET, RGN, RHOA, RICTOR, RNASEH2A, RNASEH2B, RNASEL, ROMO1, RPA1, RPL11, RPS14, RPS6KB1, RPS9, RPTOR, RRAD, RRAS2, RRM1, RRM2, RRM2B, RRP8, RTN4, RUNX1, RUVBL2, S100A6, S100B, SALL1, SAMHD1, SAT2, SDC1, SDHC, SELENBP1, SELENOH, SENP1, SENP7, SERPINB2, SERPINE1, SETD1A, SFN, SFRP1, SGK1, SHC1, SIAH1, SIK1, SIN3A, SIN3B, SIRT1, SIRT2, SIRT3, SIRT6, SIRT7, SIX1, SIX6, SKP2, SLC13A1, SLC13A3, SLC16A7, SLC25A5, SLC31A2, SLC52A1, SLC5A2, SMAD1, SMAD2, SMAD3, SMAD5, SMAD6, SMARCA2, SMARCA4, SMARCB1, SMARCD1, SMC1A, SMC2, SMG1, SMURF2, SNAI1, SNCG, SOCS1, SOCS2, SOD1, SOD2, SORBS2, SOX1, SOX2, SOX4, SOX5, SP1, SPAG9, SPARC, SPHK1, SPI1, SPIN1, SPOP, SPRTN, SQSTM1, SRC, SREBF1, SRF, SRSF1, SRSF2, SRSF3, SST, SSTR3, SSX2, STAG2, STAT1, STAT3, STAT5A, STAT5B, STAT6, STIM1, STK11, STK32C, STK4, STK40, STN1, STUB1, SUMO1, SUMO2, SUMO3, SUN1, SUPT5H, SUV39H1, SUZ12, SYK, SYT1, SYT7, TACC3, TAF1, TAGLN, TBK1, TBP, TBPL1, TBX2, TBX3, TCF3, TEAD1, TEAD4, TERF1, TERF2, TERT, TFAP2A, TFDP1, TFG, TGFB1, TGFB1I1, TGFB2, TGFBI, TGFBR1, TGFBR2, THRB, TIGAR, TIMELESS, TLR10, TLR2, TLR3, TLR4, TLR8, TMEM9B, TNF, TNFSF13, TNFSF15, TOM1, TOP1, TOP2A, TOP2B, TOP3A, TOP3B, TOPBP1, TP53, TP53BP1, TP53BP2, TP53I3, TP53INP1, TP63, TP73, TPP1, TPP2, TPR, TPX2, TRA2B, TRAP1, TRDMT1, TRIM28, TRPM7, TRPM8, TRPV1, TRRAP, TSC22D1, TTK, TWIST1, TWIST2, TXN, TXNIP, TYK2, TYMS, UBB, UBE2C, UBE2I, UBE2N, UBE2V1, UBE2V2, UBE3A, UBTD1, UCHL1, UCP1, UCP2, UCP3, UHRF1, ULK3, USP1, USP28, UTP6, VCAN, VCP, VDR, VEGFA, VENTX, WEE1, WIF1, WIPI1, WNT16, WNT2, WNT5A, WNT7B, WRN, WSB1, WT1, WWP1, XAF1, XIAP, XPA, XPC, XPO1, XRCC5, XRCC6, YAP1, YBX1, YEATS4, YPEL3, YWHAB, YWHAZ, YY1, ZCCHC10, ZDHHC3, ZEB1, ZFP36, ZFX, ZMAT3, ZMPSTE24, ZMYND11, ZNF148, ZNF207, ZNF217

Column: Table1.xlsx-Table_S5-Table_S5_Genes_overlapping_among_the_turquoise_WGCNA_module_DEGs_and_CellAge_senescence_gene_set
Genes (34): A2M, APOE, BCL6, BHLHE40, BIRC3, C1QA, CD14, CD9, CDKN1B, CEBPA, CSF2RB, CXCL12, CXCL2, CXCR2, DEK, ENO2, FOS, HIF1A, HSPA1A, IGFBP6, LGALS9, MAST1, MMP13, NINJ1, PRG2, RB1, SGK1, SYK, TIMP2, TMSB4X, TNFRSF1A, TNFRSF1B, TNFSF13, VCAM1
